Source: Rummagene, which extracts columns of genes from supplementary tables. Genes are given as human symbols even where the study used another organism, and not in the table's order.

Genes (491): TUBA4A, PDE3B, DUSP1, NFKB2, MECP2, DOCK10, LUC7L2, RPLP1, TRIM33, TMEM259, HSP90AB1, IVNS1ABP, HSPH1, EIF4A2, YPEL5, IER2, CXCR4, TXK, C1orf56, SRPRA, DDX3X, TRIP12, REL, CSNK1G2, CD8A, ZBTB1, LEF1, UBB, DUSP16, TRAT1, SYTL3, TUBA1B, TAX1BP1, SETX, SH3BGRL3, CD53, BIRC6, PARP8, JUN, EIF4G2, GIMAP4, FYN, DIAPH1, HBB, RNF149, RPL21, TOP2B, RPS29, PARP4, ITGB1, B4GALT1, BHLHE40, ODC1, HLA-DRB1, CCM2, TNFRSF1B, IQGAP2, ITGA4, ARID5B, CAPZA1, OGA, ODF2L, NABP1, GOLGA4, RASGRP1, TGFBR2, USP8, FOSL2, HNRNPA2B1, SLC2A3, NIPBL, ETS1, CHD2, POLR2J3, RPS15A, HLA-B, GSTK1, MYO1F, FKBP5, RPL37, COX7C, CDC42EP3, FOS, COTL1, ACTB, GOLGA8B, NSA2, CLEC2D, INPP5D, ROCK1, GABARAPL1, BRD2, HLA-E, EMD, PKN2, STAT4, FUS, HERC1, CASP8, GYPC, PHIP, MYBL1, UBA52, RPS23, CD52, H1-4, YWHAB, MBP, GADD45B, HSP90AA1, SRGN, MT-CO1, HNRNPUL1, ANXA7, PCM1, SEC11C, JOSD1, ARPC2, OSBPL8, ARPC1B, MAML2, CCL5, TIMP1, RPL37A, PHACTR2, CD74, PDE4D, RPL9, ANKRD36, HSPE1, CCSER2, DDHD1, TENT5C, PCSK7, RPL6, DNAJA1, HMGB2, PLEKHA2, SRSF7, RPS27, ATF7IP2, RPS8, LTB, S100A11, MCL1, ITM2A, MACF1, AKNA, DOK2, PDE4B, IQGAP1, LYAR, ARAP2, GLUL, ARPC5, SPCS2, TCF25, PLAC8, SRSF2, NUCB2, ANKHD1, RPS26, SYNE2, TPM4, RSRP1, NR3C1, GAPDH, BOD1L1, ALOX5AP, ANKRD13A, ANXA5, ZBTB38, CAPN2, RPL35, DNAJB1, RPS27A, UBXN4, IL32, TGFBR3, RPL34, SYNRG, CLIC1, NCOR1, PBXIP1, TOMM7, TMBIM6, HERPUD1, BLTP1, EPS15, WNK1, TUBB4B, COX8A, CD226, KMT2E, FTH1, SLC4A7, P2RY8, FXYD5, H2AC20, ZC3H12D, RPL11, HELZ, RGS1, RPS10, HNRNPU, ID2, CAST, PPIB, SMARCA5, DDX3Y, NIBAN1, RRBP1, S100A9, ATP2B1, TTC39C, PLCG2, TFRC, IDS, RPL13, FOSB, GLS, SMC4, GATA3, SRSF3, MSN, MYO1G, CACYBP, RAB8B, S100A6, CD69, TNKS2, WIPF1, ARL6IP5, RORA, RPL19, RGS2, IER5, DUSP2, RPL41, RPL35A, RNF166, UTRN, PASK, PYHIN1, KMT2C, TMOD3, FMNL1, SAT1, PHF20, HSPA8, PRMT2, EWSR1, PABPC1, RGS10, USP36, VIM, KLF2, LYST, SQSTM1, RBM25, EEF1B2, LSP1, SMG1, ARHGAP30, RBPJ, ITSN2, AKAP9, TNFAIP3, SEPTIN2, GNG2, CNOT6L, BRD1, LBR, RPS28, TMA7, ADSS2, LRRFIP1, RPL24, PRPF40A, ANXA2, PIP4K2A, PHTF2, SESN3, H1-3, EMP3, RILPL2, RPS12, SYAP1, EZR, EVI2A, TRIM38, LIMS1, HSPA5, CST7, EML4, HLA-A, EMB, TRABD, GPCPD1, ZC3H13, GBP5, NR4A2, SAMD3, TANK, MAP3K2, POLR2A, AQP3, H3-3B, FHIP2A, AGFG1, USP46, ILF3, CREM, TUT7, RPL36, PAG1, PRKX, ZNF217, SLA, AIF1, EIF3A, ISG20, ARPC3, CANX, PAK2, MAF, CRIP1, HSPD1, LGALS3, RPL38, CCND2, HSP90B1, LRRC8C, IL2RG, ATG2A, PPP2R5C, ZC3HAV1, LCP1, TXN, BAZ1A, UBR5, HECTD1, PPP1CB, TLN1, DDIT3, PPP1R12A, SAMSN1, ZC3H18, GPRIN3, TIPARP, TSC22D3, HNRNPR, GOLGB1, PET100, CBLB, SRSF11, FHIT, SRP54, MT-ND4L, PRDM1, KLF6, RPL27, RPS6KA3, TAGAP, FBXW7, CERK, CD2, STAT5B, RNF125, TMF1, CDKN1B, SPN, IQSEC1, UBC, IL6ST, S100A4, NKTR, SMCHD1, SUN2, ZMYM2, FLNA, OAZ1, ST13, SCAF11, PPP1R16B, CFLAR, RPS3A, HLA-DPB1, ZFP36L2, SMAP2, HBA2, TSPYL2, XPO1, C12orf57, RPL39, PIK3R1, FKBP11, CD44, RPS21, CD164, TUBA1A, YBX1, RPL12, ELF1, SLFN5, SPOCK2, FAM133B, SKIL, ATF7IP, IFI16, CEMIP2, MYH9, ATXN1, PFN1, FAS, LGALS1, SLC38A1, PPP1R15A, PLP2, PTPRC, SLC3A2, KLRK1, CRYBG1, RAP1A, SNRNP200, RASA3, DYNC1H1, WSB1, YWHAQ, XRCC5, RNF19A, SUPT5H, CYBA, CCR7, MT-ND3, RPS25, PLIN2, AKAP13, IL7R, CLK1, RPS13, SELPLG, ATP5F1E, TGFB1, ARL4C, CD5, GRK2, BAZ2B, ANXA1, SH2D1A, RPL28, H1-2, GSPT1, COMMD6, NAA50, PSME4, RPL30, CALR, FNBP4, CYLD, NACA, PMAIP1, PDIA3, NSD3, AHNAK, IL10RA, KLRB1, MAL, SPAG9, FNBP1, BRD7, CDC14A, SYNE1, ZFP36, CHD1, CORO7, SPTAN1, ZNF267, ATP5ME, OPTN, RPL32, SATB1, SEC61B, RPL22, S100A10, FAU, DHX36, RGCC, CD84, PAFAH1B1, FGFR1OP2
Column: mmc8.xlsx-Sheet_1_-_Table_S9-Unnamed_7

Genes (2046): FIS1, TRA2A, PGRMC2, RNF7, ELOB, COX14, YPEL2, PPWD1, HIF1A, KLRG1, ITCH, ZNF831, UBXN1, VEZT, POLR2J, UBR5, TAX1BP1, PCED1B, CMPK1, EIF5, IL32, H4C3, CAMLG, DUSP2, NOSIP, IKBKB, GPR183, RPL39, TRABD, SMAD3, DAZAP2, TAF10, CCNT1, TMC8, ATG2B, IRF2BP2, PSME2, ACTG1, ABRACL, BIRC6, HNRNPU, CHD8, ARL4A, RPS4Y1, CALR, MRPS33, ABI1, ZNF431, ICOS, RESF1, LBR, FYB1, FOSL2, SFI1, NME2, YWHAZ, CD46, TCEA1, ATP2B1, EIF4G2, TRAPPC5, SLA, RGCC, POLR2L, CERT1, PHACTR2, PATJ, IER5, HLA-DPA1, MAP4, SCAF11, NDUFA2, ARHGAP45, RPL9, PDK1, ATP6V1F, CENATAC, SUPT20H, DDX3Y, BCL2, POMP, GAPVD1, SGTB, NPM1, STOM, SAR1A, ANAPC16, RPL14, PALM2AKAP2, GPATCH2L, SC5D, CAPN2, RHOB, CCDC66, ACP1, GCC2, REEP5, UQCRFS1, H2AZ1, EML4, RPL35A, SLC38A1, SEC11C, GTF3C6, CBX3, SRSF11, RPL36, RPL37, MED13L, PPP6R3, ARPC5L, CKLF, OXNAD1, TZMP1, NOL7, CCDC88C, ZBTB25, INO80D, NLRP1, RPS13, TMSB10, UPP1, DICER1, MADD, IPCEF1, CCDC85B, RPS3, MRPL21, WDR1, KMT2C, DYNLT1, MGAT4A, PARK7, NFKB2, ATP2A2, NCBP2, PEBP1, PRDX6, PPP4R3B, ZC3H12A, KDM2A, CD69, MGST3, UCP2, RBPJ, WDR26, CDK6, UBA6, IQGAP2, JARID2, SELENOW, COX7A2, CHST11, RPL30, RPSA, TMEM181, ABCA5, RFFL, HECA, AP1G1, RBM5, UPF3A, RBM8A, SUZ12, GOLGB1, CEP95, CLIC1, RPS6KB1, CFAP20, NCOA7, ANKRD44, MT-ATP8, RPL17, MESD, UFC1, HOPX, BCL10, ZBTB7A, TYW5, CUL5, SPTAN1, EIF3L, YPEL3, TRABD2A, PLAC8, RELCH, SPTY2D1, CASK, ZFP36, ANKRD36C, NUP98, FAS, IER2, SYTL3, BCL9L, M6PR, CTSC, NDUFA12, CD2, MACROH2A1, RALGAPA1, TPM4, C21orf91, PPP4C, DNAJC19, CCDC59, RPL22, BTN3A1, ARPC2, HNRNPM, TRIM59, ATOSA, STIM2, RPS25, SORL1, BTF3, RABGGTB, FOS, ZNF276, COX7B, PTGER4, RPL11, RNASET2, S100A9, NDUFC2, ATP5F1A, TMF1, ARIH1, MAPKAP1, ZBP1, NDUFB8, DEK, BRI3, CD226, PPP1CA, PYURF, RNASEK, CEP350, SMAD7, ARHGAP4, CASP3, ZNRF2, MAP3K2, CSNK1A1, BRD2, ALKBH7, GZMK, RNPEPL1, S100A6, ANP32E, RNASEH2B, SETD7, TUBA1A, BLOC1S1, PGAP1, LNPEP, TMEM87A, HLA-F, GBP5, BLTP1, JUND, TXK, ATP5F1E, RPS27A, TRPC4AP, KLC1, RPL8, S1PR1, CXCR4, SOCS3, COXFA4, RPL10A, VAMP5, TOMM20, MT-ND5, AKAP9, HSPA9, NICOL1, DNAJB1, VAMP2, CFLAR, C5orf24, SLC3A2, PAG1, GADD45B, RASA2, TRAM1, AP3M2, ZNF326, KPNA5, SACM1L, RPL28, ATP5F1D, SEPTIN9, CGAS, AGO2, PIK3R1, PDE12, EEF1G, ARF6, B4GALT1, BLOC1S6, CARD16, TCF25, RBBP4, HMGB2, TMX3, SH3GLB1, DNAJC15, CUL3, FOSB, MAPRE2, NR4A1, HLA-C, SPCS3, HEBP2, HMGN2, UBXN7, COMMD6, SPG7, SRSF7, NCBP3, THOC2, DDX52, ANKRD10, USP33, IL7R, RO60, GPR171, RPS8, DYRK1A, SNRPE, SH3BGRL3, CDKN1B, KTN1, RPL41, EEIG1, ELOC, HELLS, SH2D1A, IFI16, YWHAQ, SRSF2, CLINT1, TMEM154, SMC4, TOP2B, RPL31, DNAJB6, ST8SIA4, TAGLN2, POLR2I, TBC1D4, MAP1LC3B, DUSP10, PTP4A2, HNRNPA3, PIM3, AP2B1, PSMB1, ATP5F1C, IKZF3, TRAT1, CIB1, B3GNT2, MYO5A, ATP6V0C, PDS5B, ARRDC3, PRKACB, PTPRE, RPS27L, IL2RA, CCAR1, YTHDC2, SNRPF, KDM6A, TAP1, CANX, CBX5, HBA2, PRDM2, EEF1A1, CD5, CD84, FAM120A, ILRUN, RPL15, UBC, ITPKB, PAK2, CWC25, ST13, POLE4, IDI1, COX16, RPLP1, HNRNPA2B1, RAP1A, ATAD2B, IGF2R, NR3C1, DDT, KDM5A, ARPC4, POLR3GL, RHOA, SMG1, OCIAD2, LPIN1, NCOA2, MYL6, PPP2R5C, SELPLG, MSL2, MAT2A, MIF, REX1BD, DENND6A, LDHA, FUS, TRAPPC10, ARHGDIA, GARRE1, MRPL57, SF1, PCF11, CDKN2D, SUMO1, REL, HSPA8, TMEM160, TPP2, TRIP12, ATP6V1G1, PTPRC, USP48, GOLGA8B, SDCBP, CYRIB, KIAA0040, AKT3, RGS2, GOLGA4, SMS, NUP58, MACF1, RPL21, EEF1D, SNRPB, USP12, PDXDC1, ELK3, SUPT4H1, NAA38, WASF2, SOD2, SRSF4, RPL23, SIVA1, C6orf62, ERP29, JUNB, KPNB1, LYZ, ZCRB1, WAC, SQSTM1, SFPQ, LENG8, GTF3A, ANP32A, ZNF26, EMC6, FMR1, FAM174C, COX17, HP1BP3, LAMTOR4, RAD21, CDC42EP3, CD44, SF3B6, RCSD1, KRAS, SKIC3, PCMTD2, TOMM22, BST2, EZR, NPEPPS, RPL32, TRAF5, BBLN, PHF20, MYO1F, DUSP4, EWSR1, DUSP1, CTSW, DMTF1, PASK, SVBP, MRPS21, ZBTB20, PSMD8, ZNF101, PSMB6, CDV3, RPS26, RPL38, UQCR11, TTN, EID1, HSP90AB1, SPCS2, CRIPT, LYST, PTPN4, PICALM, ATP5IF1, ATXN7L3B, H2AC12, TMC6, EGR1, NDUFS5, PLCL1, ETS1, NDUFB4, SUMO2, GLO1, TRMT112, CKS2, EMB, TMEM259, RPS29, RORA, NDUFA11, FRYL, TAMALIN, TERF2IP, PRXL2C, USP34, ZNF638, RBX1, MT-CYB, ILF3, CAPZA1, SFMBT1, ANKRD12, TGOLN2, NDUFA13, SAMD3, LYAR, ATP2B4, BORCS5, PFDN2, FAU, RPL12, G3BP1, RPL7L1, CALM1, MYC, PTMA, PNN, DYNC1LI2, ANGEL2, PET100, ZNF451, PPA1, STK4, MRPL18, DDHD1, EIF1AY, RC3H2, STX16, HADHA, SP3, DDB1, NPC2, CTDSPL2, TENT5C, CTLA4, ATRX, ZEB2, SRSF1, TRIR, PTPN22, GAPDH, UTRN, ATP13A3, PDE4D, IDS, ITGB2, SLC2A3, ARLN, CCDC186, WDR83OS, BHLHE40, RNF157, MTR, LONP2, PDS5A, CNOT2, C19orf53, ATAD2, KAT6A, IKZF2, PFDN4, GLG1, TOMM5, BAZ2A, CCT6A, BOD1L1, FHIP2A, SUPT5H, PSMB3, GBP2, FOXP3, PRMT2, HSPA1A, MICOS10, MRPS24, ZC3H15, MRPL11, RALGAPB, YPEL5, HMGB1, GTF2I, RAPGEF6, TMEM14B, RPS5, TOMM7, CMC1, ADK, CCNL2, HSPB1, UXT, CIAO2B, FYN, TSPYL1, WNK1, RNF103, AFF4, SNRNP70, DYRK2, RAP1GDS1, ALOX5AP, DIP2A, NDUFA3, EIF3F, ZC3HAV1, FBXW7, THOC1, NDUFA6, HELZ, SAT1, SLC4A7, FAM76B, HAUS3, C12orf57, CCM2, FKBP5, ZBTB1, POLR2B, POU2F1, SELENOK, HERPUD1, MYL12B, ZBTB38, EIF4E3, PPP1R16B, CD53, ATRAID, LAT, GPCPD1, MYO9B, DBF4, LRIG1, MBP, DRAP1, NUCLEOLIN, CYCS, PIP4K2A, ATXN7, PPP1R14B, SKAP1, MSI2, MYDGF, CST7, SAMSN1, CEBPZOS, ARHGEF6, TUBA1B, SSR4, SGK1, PSMB10, ANKRD13A, SETD5, EIF2S2, TMEM33, IMP3, DDX6, FLNA, NDUFB1, SNRPN, RBIS, FTH1, CD3E, MT-ND4, MAP3K8, NDUFB3, SPN, GZMM, DR1, CENPC, UBR3, CD3G, XRN1, FOXP1, VIM, CCR6, HLA-DRB1, APOL6, BTAF1, TUT4, ADD1, GPR155, SNRPD2, SLU7, PDCD4, KDM7A, CCNH, DOK2, BACH1, MPC2, EPC1, CASP8, NDUFB2, MSL3, OGA, SELENOM, LUC7L, SLC25A5, HLA-DRA, USP16, HNRNPH1, SECISBP2, MRPS34, LRRFIP1, PCSK7, MYH9, ANKRD36, TTC39C, THRAP3, NCBP2AS2, TMX4, ACTN4, MT-ND6, SGMS1, DHX15, UQCR10, STK10, UBE2D2, SREK1, CLEC2D, DOCK8, DNM1L, ADD3, TM9SF3, SPCS1, SERINC5, PLIN2, G3BP2, PLAAT4, DEDD2, HNRNPC, CHCHD2, KRTCAP2, RPS27, CCR7, GOLGA8A, OTULIN, UPF2, MYADM, POLR2J3, UFD1, GNB2, DDX5, CLTA, MLLT3, S1PR4, SERBP1, H3-3B, C16orf54, PNPLA8, UQCRH, TMEM50A, GNAI2, TASOR2, SNRPC, ATP5MF, ARL6IP1, DYNLRB1, H2AC20, ZNF106, METRNL, PRKCB, SYNE1, CFAP97, ADAR, GMFG, NEDD8, DDX27, EIF4A1, ARL4C, TNPO1, ITGA6, SERF2, DSTN, ARHGAP30, DENND1B, MRPL41, EIF3H, MAPK1, DDX3X, CDR2, ITM2B, RHOG, HSP90AA1, PHF3, TACC1, IL10RA, CSNK2A1, DDX39B, NKG7, LDLR, OPTN, USP36, SLC25A6, EVI2A, ATF7IP, SNRNP200, PRDX2, LPP, MT-ATP6, ARAP2, JAK1, PNISR, RPL4, ITGB1, PREX1, PRKX, RNF38, KAT2B, SERTAD1, PDIA3, MT-CO3, BLOC1S4, STAT5B, HNRNPH3, SEC61B, ATP5MC3, RPS15, PLP2, YIPF4, MORF4L1, ZFC3H1, CCNDBP1, HELB, ARMC8, JTB, CYTH1, TPT1, ZNF331, STING1, PACS1, ETFB, EFHD2, H2AJ, JMJD6, HNRNPA1, EMP3, APBB1IP, NDUFB11, SEC11A, CCT3, PHC3, BAX, TNFRSF1B, RPS28, HGSNAT, CREBZF, SMIM26, GLIPR1, RSRP1, AHCTF1, DDB2, USP25, MIDN, CHD1, PA2G4, ARID1B, OTULINL, PRPF38B, EED, MTFP1, MZT2A, SS18L2, CDC42, ST3GAL1, RPS11, RAB2A, SLC35A3, IREB2, PIAS1, LGALS1, KRT10, AKIRIN2, MIGA1, TIFA, PCNX1, TSPYL2, SYAP1, KPNA1, HCST, EEF1B2, PSME4, MAL, TSTD1, RPS16, RABGAP1L, SMAD4, MICOS13, OGT, DGKD, SPPL2A, PPP1CC, CNBP, LITAF, R3HDM4, CEMIP2, ELOVL5, NUFIP2, TTC3, CD99, MGA, XRCC5, ANXA11, CCDC25, YY1, COPS9, SYF2, HSPA5, TNKS2, RGS10, RANBP9, RLIM, RTN4, CALM3, NLRC5, RPS17, RPL13, TRIM56, CELF2, ZFAND5, RCOR3, GIMAP7, USP46, CD164, RGS1, HIPK1, HLA-DPB1, BRD4, USP15, DNTTIP2, TIGIT, MT-ND4L, LSP1, SELENOS, RPL22L1, ARPC1B, STK24, IFI27L2, KLHL24, RAB11FIP1, TUG1, AHNAK, TAGAP, TCF7, CTCF, CHMP7, WRN, GRK5, STMN3, BCL11B, PPP1R7, SVIP, SNU13, KLF6, RIF1, TAF1, PRDM1, NDUFA1, ATP5MK, PDE7A, CLTC, ITK, NMT2, TGFB1, CHD4, TPM3, GADD45A, MT-ND1, LTB, MGAT5, ATP5MG, RPL6, RPS23, C18orf32, MARK3, GPR174, TGFBR2, COPA, PRDX5, ZBED11, PLEKHA1, RNPS1, RASA3, YBX3, PTBP2, DNAJA1, CYBA, RBM43, HLA-A, TAOK3, PRPF40A, MTRFR, PRKCA, ATP5MC1, ID2, LCP1, NSUN6, LDHB, S100A10, TCEA3, CCT2, RNF168, RPL27, P2RY10, RFLNB, ENTPD4, P2RY8, SMARCE1, FOXO1, DUSP8, NSD3, HNRNPUL1, BATF, GNAI3, AKAP13, CASP4, MTCH1, AVL9, JUN, ZNF267, ACTR2, GNG2, RPS10, NR4A2, FBXO32, KLHL36, PER1, SAMD9, NAP1L1, ZFAND2A, DAZAP1, LUC7L2, CERK, NDUFA7, PDE3B, PTCD3, PTAR1, RPL3, HMGN1, HPS4, PIM2, IL2RG, LBH, MRPL33, EDEM1, UBE4A, RPL26, CCND2, JPT1, ATP8B2, NDUFB10, YTHDC1, MT2A, RAC2, CHCHD10, AAK1, FBXO3, STMP1, MAT2B, DNAJB9, LEF1, ROMO1, FAM177A1, LMNA, PSMA7, AQR, DENND11, EP300, RBM33, ARPP19, ABCF1, POLR1D, AHR, NSMCE3, CD6, ZNF92, DUSP16, PRP4K, DENND4A, ARHGAP9, PLK3, HLA-B, NUCKS1, SELL, SEL1L, CD83, CSTB, ARL6IP4, H3-3A, MDH2, RWDD1, SNRPB2, RAN, FKBP11, RICTOR, SYNE2, CWC15, CA5B, PAFAH1B1, FBL, HNRNPL, COX6C, TRAF3IP3, LRRC8C, RASSF3, U2SURP, SURF1, LRBA, CD8B, MZT2B, GSTK1, TRADD, MTX3, KAT6B, VPS13C, TXNL4A, MRPS35, RPS20, CDC14A, COTL1, RBM38, SNX13, APLP2, SLC12A6, LATS1, ANKRD49, TMEM165, PARP4, CDK17, TRIM22, KDM4C, GPBP1, AP2M1, PLEC, MBD5, CLIP4, ACAP2, CHURC1, MT-CO1, CREB1, GUK1, PFDN5, ANXA5, NBDY, RPLP2, OLA1, ERBIN, SF3B1, SHOC2, NIN, UFM1, ARID4A, TMEM238, HNRNPD, RUNX3, KLF12, AKNA, RSL24D1, PSMC5, TFAM, MSN, RBM26, RAP2B, DBI, PGLS, CCND3, LPIN2, KCNAB2, FBXL3, SRSF3, BRD1, RPL24, ODF2L, LGALS3, NUP153, ISCU, RAB5IF, ARL6IP5, SET, C12orf75, MED13, ADSS2, COX6A1, RASGRP2, NCKAP1L, KLF2, COX5A, RB1CC1, KANSL1, ACBD3, SNRPG, GZMA, ATP5PF, ATP5PO, NHP2, F5, CLASP2, TSHZ2, GRB2, TTC19, HIGD2A, SERP1, NIBAN1, MPZL3, SUPV3L1, PPM1K, CD48, SMIM19, CD7, TRAPPC1, BICDL1, TRPM7, SATB1, CSGALNACT2, C1orf56, TXN, NOP10, JAK3, HNRNPDL, TMOD3, RILPL2, PABPC1, ZBTB44, CORO1B, TCERG1, SMCHD1, CYLD, SERINC3, SLC5A3, LFNG, DDIT3, PIN1, GNPTAB, MDM2, TRAPPC6A, COX7C, GLS, RSRC2, BTG1, ATP5PB, NCOA3, FBXO7, B2M, UBL5, CUTA, HSP90B1, PGGHG, FCMR, TNFRSF25, ATF3, GADD45GIP1, DNAJB14, TFRC, TIPARP, GNAS, CNST, RAC1, TP53INP1, KLF3, SENP7, CDC42SE2, RPS6KA5, EEF2, UGP2, ANKRD11, NKTR, GCHFR, ARID5B, KDM3A, CHD7, PIK3CD, PTPRJ, RNF125, SEPTIN7, ARHGEF1, NFKBIA, MED4, CRIP1, SFXN1, CHMP1B, EIF3E, DCTN3, BMAL1, EIF3G, PPIG, MYLIP, PPP1R12A, TMEM219, ABLIM1, PPDPF, PBXIP1, EPS15, RPS4X, PDCD6IP, COX5B, BEX2, TPI1, TTC17, SOD1, SCAND1, USP47, PIKFYVE, IFNAR2, RAB3GAP2, GABARAPL1, THOC7, IFNGR1, COX8A, GNB1, JOSD1, PPM1G, SLIRP, MBNL1, ANXA7, SRP9, SPOCK2, RPL13A, USP9Y, PARP1, ITPR2, PRKAA1, FTL, RPLP0, ZNF207, FAR1, FNBP4, FAM91A1, ARPC5, EIF4EBP2, H2AC15, TNIK, RTF1, ATP5MC2, TMSB4X, CLK1, IFITM2, CCSER2, APRT, CLIP1, TGFBR3, ATG3, IQGAP1, TXNIP, TMBIM4, HNRNPLL, CCDC50, ETF1, BPTF, ICAM3, MKLN1, VMP1, RANBP2, GOLGA7, EPSTI1, TC2N, VDAC1, HSPA1B, RPL29, ANAPC5, ENO1, ROCK1, TMEM59, SAP18, ARID4B, PUM1, UBR4, ANK3, STK17A, INTS6, TAF7, BUD31, PRRC2C, CREBBP, SEC31A, GYPC, CSRNP1, LRRFIP2, PSMA1, RNF149, TAF1D, RABAC1, RPL36A, RPS18, KLRK1, TTC14, KIF2A, FNIP1, RPL36AL, NFKB1, PYM1, NDUFC1, DIAPH1, BACH2, LMBR1L, TOB1, TRIM44, DYNC1H1, CAST, S100A11, TANK, PPM1B, RNF213, KMT2A, WSB1, SBNO1, VDAC2, YAF2, KLRD1, CEP85L, IK, LIMS1, PCGF5, PDIA6, FOXN2, POLR3E, SEC61G, ZNHIT1, NELL2, MCUB, HINT1, USP8, ZNF292, ACTB, GHITM, NPIPB5, NIPBL, TRIM33, CELF1, INPP5D, STARD7, NAP1L4, RPS2, BIN2, RNF166, AFTPH, CAMK4, ZC3H18, RAF1, NDUFS6, CD28, ARFGEF1, ATP6AP2, PARP15, SLC20A1, CCL4, PSME1, UBE2S, GTF2A2, SF3B5, VPS13D, PPP1R18, BTG3, LEPROTL1, GRK2, GNAQ, CLK4, UBE2K, PAN3, XPO1, CDK13, AGFG1, TIAM1, CSNK1G2, STT3B, LAMTOR1, SLBP, CCL5, GNG5, ANXA1, NDUFB9, BACC1, EIF3B, IBTK, VPS13A, CD8A, RPL18, RNF115, MT-ND2, CCDC141, ZBTB37, FHIT, ADGRE5, RCAN3, NCOR1, MRPS15, RPS21, ZFP36L2, UTY, TPP1, CD27, PELI1, UBA52, LIME1, N4BP2L2, TNRC6A, CACYBP, DNAJB4, IVNS1ABP, AREG, RNF19A, VPS13B, RALBP1, RBM6, ATR, DHX36, SPAG9, DGKE, PHTF2, SH3KBP1, ZBTB21, MXD1, DDX17, RBBP6, RASGEF1B, BUB3, PRRC2B, CSNK1G3, BCL2A1, SUB1, ANKH, SAR1B, SCFD1, SBDS, RUVBL1, PSAP, PTBP3, RASGRP1, PPIB, CDC42SE1, NDUFAB1, NENF, TIAL1, PPP1R15A, COPE, GIMAP5, CD37, ITSN2, ADTRP, UBE2L3, RBL2, ATP11B, XBP1, MIS18BP1, EVL, RPS24, NSA2, UQCRB, DUS1L, TIA1, PRR13, TNRC6C, MBD2, AGO3, KMT2E, CREM, TBCA, PTPN7, KIF20B, C1orf162, TMED2, ZC3H12D, BBX, DDIT4, JMJD1C, GABARAP, GPRIN3, SRSF10, SAMHD1, MAN2A1, EIF3A, PPP4R2, PPP1R15B, CAND1, TOMM6, UHRF2, CPSF6, MAML2, DENND10, DYNLL1, EIF2A, FAM107B, PIK3IP1, CHORDC1, CD3D, INPP4B, CCNL1, CFL1, SIN3A, ISG15, RC3H1, SKIL, FGFR1OP2, CNOT6L, YME1L1, GNLY, CALCOCO2, MT-CO2, TRIM38, MED23, MECP2, SEC22C, TNFRSF4, RPRD2, TENT2, IFNG, TESPA1, ZNF506, SEPTIN2, CD52, ODC1, HSPE1, CD59, TNFAIP3, PHF1, PDCD5, GNL1, RPS6, TLK1, CEBPB, BZW1, PSMD12, SRPRA, USP24, FAM133B, ANAPC11, UBXN4, DAD1, ATP5ME, HLA-DQB1, SYNRG, IL6ST, LY6E, RPL23A, CD247, WIPF1, ZNF217, C9orf78, SMAD2, VOPP1, ZMYM2, TUBA4A, UBB, CCNI, UBAP2L, ERMN, TPR, NABP1, DGKA, DHRS7, MCL1, LUC7L3, PHF20L1, TAPBP, RPL34, ATXN7L1, RPS6KA3, PHLDA1, ATP6V0B, GPSM3, SRSF6, ELF1, SMDT1, COX6B1, UBL3, HSPH1, H3C4, CCNT2, PRELID1, TNIP1, CAPZB, PIAS2, BRWD1, YWHAB, RNF44, EDF1, XPO4, TNRC6B, VAMP8, SFT2D2, PSMD11, SLC25A3, NOL11, EIF3K, HDIP1, CALM2, RPS19, CCDC69, SH3BGRL, UBE3A, OAZ1, ANP32B, ZC3H13, PARP8, PMAIP1, PYHIN1, GAK, PAPOLA, MYO1G, MRPL54, KDM5C, HBB, WDR11, SNRPD1, MAF, HERC4, GSTP1, STAT4, FAM162A, PSMC6, BIRC3, PURA, C1QBP, RPS12, CSNK1D, ATF7IP2, NFKBIZ, PDAP1, NFAT5, ZBTB10, RPL37A, RIOK3, PFN1, NEDD9, MED15, EIF4A2, PTGES3, RAPGEF1, TIMP1, PSMA4, RPS7, YWHAH, SRGN, SUN2, ELP2, SEPTIN6, ARHGDIB, CD4, RBMS1, RPL18A, PNRC2, HYCC2, ATM, DOCK11, GTF2F1, H1-3, UBR2, PCBP1, RPS9, NAA25, MED17, MAGOH, ETNK1, GATA3, ATXN1, JMY, LCK, PUM2, KDM5B, GSPT1, TMEM258, FMNL1, ACTN1, CNTRL, RNF126, HECTD1, H1-2, ARPC3, CD55, RPL7A, CIRBP, OSBPL8, ZNF394, DCP2, TMEM245, ANKRD28, ATP5MJ, HPGD, RPL19, BAZ1A, HERC1, H1-10, PSMB9, ISG20, NAMPT, IQSEC1, H1-5, FAAP20, HCLS1, SLC38A2, FNBP1, PDE4B, RPS15A, AURKAIP1, H1-4, EIF1, CITED2, NEU1, PRDX1, RBM39, IGF1R, GLUL, HSPD1, RRBP1, LCOR, RPL7, ITM2A, KLRB1, MAP3K1, PIM1, UBE2V1, ASXL1, KIF5B, RPA3, USP9X, S100A4, ACTR3, CREBRF, MDM4, POGZ, CD63, HLA-E, FSAF1, IL4R, PARP14, CORO1A, PLCG2, HERC5, ZZEF1, DGUOK, SMC6, GABARAPL2, NACA, EPB41, MYBL1, RSL1D1, STAM, RBM3, BRK1, CTNNB1, RANBP1, GPBP1L1, NDUFV2, GPX4, NDUFB7, COX4I1, ATP6V0E1, ARID2, AKAP11, ANXA2, NOP56, BCLAF1, RHOH, STK17B, BCAS2, CLEC2B, MON2, PPM1A, HEATR1, NPHP3, TMA7, PKN2, PHIP, PSMB8, IFRD1, DLG1, MRPL34, SESN3, ZRANB2, RAB8B, TSC22D3, ARHGAP15, YBX1, RPS3A, AQP3, MXD4, CHD2, SPATA13, MARF1, HNRNPR, MOB1A, OST4, TLN1, MTMR6, ADAM10, SRP14, RPL10, ZFP36L1, UHMK1, PXN, CORO7, CD74, EAPP, BCL2L11, TULP4, ASH1L, PLEKHA2, RPL27A, FXYD5, UQCRQ, MYL12A, CLDND1, TMEM161B, TLE5, SSR2, PAIP2, H2AZ2, ESD, DNAJC8, PPP4R3A, RPL35, ANKHD1, EIF2S3, RPS19BP1, NEMF, SMAP2, SLFN5, CNN2, CALCOCO1, ILKAP, RPL5, PPIA, RPS14, IL23A, IKZF1, TM2D1, CRYBG1, KDM3B, ELK4, ERH, NCK2, G2E3, BEX4, ATG2A, RTRAF, CHMP2A, TMEM63A, ARGLU1, DOCK10, BRWD3, IGBP1, XPO6, RIPOR2, PNRC1, BCL7C, CAP1, ATP5PD, TBL1XR1, TMEM256, EVI2B, ADAM17, CD47, TRA2B, ITGAL, MT-ND3, COX7A2L, NOP53, ZNF655, CIAO1, A1BG, GIMAP4, SLC30A7, TRAK2, ARHGAP25, ITGA4, NUCB2, SETX, RTKN2, EIF5A, SMAP1, TBC1D2B, BTG2, LIMD2, ACIN1, TUBB4B, HBS1L, PPP1CB, IST1, MAPKAPK2, MALT1, BRAF, NUP214, AIF1, SUGP2, RACK1, MYSM1, ZAP70, MAN1A2, METTL26, SP100, NIFK, IRF1, TSPO, TARDBP, PCM1, CBLB, TMBIM6, GLRX, CCNG1, SELENOH, RBM25
Column: mmc7.xlsx-Sheet_1_-_Table_S8-Unnamed_7

Paper: PMC13141647
